Gene lists read by software from the paper's tables and supplementary files (Rummagene). Names were converted to human gene symbols, whatever the organism studied; row order is not kept.

Genes (13): B3GAT1, GAPDH, HOXA2, HOXB1, HOXB2, HOXB4, NANOG, PAX2, PAX3, PAX6, PAX8, SALL4, SOX10
Column: SCT3-6-0923-s007.docx-0-Supplemental_Table_1
Caption: Supporting Information Tables  Click here for additional data file

Paper: PMC5442760
